Paper: PMC3766006
Source: Rummagene, which extracts columns of genes from supplementary tables. Genes are given as human symbols even where the study used another organism, and not in the table's order.

Column: 1756-8722-6-62.nxml--Unnamed_0
Caption: designed to have lengths of 18 to 27 nt with Tm = 60°C and **4**  Primer sets for each gene used in this studyA. Primer sets used on PBL samples.GAPDHCD4CD8CD30CD15CD19CD38CD14CD63FGF2SDC1B. Primer sets used on FFPE tissues.TGFβMMP9CD68
Genes (18): ABCC2, ABL1, ADA, ADIPOQ, AR, ATF3, B2M, B3GAT1, BCL10, BCL3, BCL6, BMI1, BSG, CASP8, CCL17, CCL5, CCND1, CCND3

Column: 1756-8722-6-62.nxml--Unnamed_1
Genes (19): CCR4, CCR7, CD14, CD2, CD22, CD27, CD28, CD34, CD38, CD44, CD46, CD5, CD52, CD55, CD59, CD70, CD79A, CDC25A, CDK4

Column: 1756-8722-6-62.nxml--Unnamed_2
Genes (18): CHEK2, CLU, CNR1, COL18A1, CP, CR2, CSF3, CTLA4, CXCL10, CXCR3, CXCR4, CYP17A1, CYP3A43, DUT, E2F1, E2F3, EDN1, ERBB2

Column: 1756-8722-6-62.nxml--Unnamed_3
Genes (19): ESR2, EZH2, FAS, FCER2, FCGR3A, FGF2, FHIT, FLT3, FSCN1, GATA3, GFAP, GGT1, GHRL, GPX1, HLA-A, HMGB1, HP, HSPA1A, HSPA4

Column: 1756-8722-6-62.nxml--Unnamed_4
Genes (17): HSPA8, HYAL2, ICAM1, ID2, IFNG, IL2, IL2RA, IL3, IRF4, ITGA4, ITGAL, ITGB2, JUNB, LDHA, LEP, LEPR, MAL

Column: 1756-8722-6-62.nxml--Unnamed_5
Genes (19): KMT2A, MALT1, MME, MPO, MS4A1, MSH6, MUC16, MYB, MYC, MYOD1, NAT2, NBN, NF1, NME1, NOS2, NPM1, NPY, NRAS, NTRK2

Column: 1756-8722-6-62.nxml--Unnamed_6
Genes (19): OGG1, PAX5, PDCD1LG2, PIK3CA, PIM1, PLK1, POU2F2, PRL, PTEN, PTH, REL, S100A6, SDC1, SELL, SERPINE1, SERPING1, SMARCB1, SOCS1, SPI1

Column: 1756-8722-6-62.nxml--Unnamed_7
Genes (14): SPN, SRC, SST, STAT6, TBX21, TERF1, TGFB1, TIA1, TP63, TRAF1, TSHB, VEGFA, WT1, ZBTB16

Column: 1756-8722-6-62.nxml--Genes
Genes (13): CD14, CD19, CD38, CD4, CD63, CD68, CD8A, FGF2, FUT4, GAPDH, MMP9, SDC1, TNFRSF8

Column: 1756-8722-6-62.pdf-4-ABCC2
Genes (17): ABL1, ADA, ADIPOQ, AR, ATF3, B2M, B3GAT1, BCL10, BCL3, BCL6, BMI1, BSG, CASP8, CCL17, CCL5, CCND1, CCND3

Column: 1756-8722-6-62.pdf-4-CCR4
Genes (18): CCR7, CD14, CD2, CD22, CD27, CD28, CD34, CD38, CD44, CD46, CD5, CD52, CD55, CD59, CD70, CD79A, CDC25A, CDK4

Column: 1756-8722-6-62.pdf-4-CHEK2
Genes (17): CLU, CNR1, COL18A1, CP, CR2, CSF3, CTLA4, CXCL10, CXCR3, CXCR4, CYP17A1, CYP3A43, DUT, E2F1, E2F3, EDN1, ERBB2

Column: 1756-8722-6-62.pdf-4-ESR2
Genes (18): EZH2, FAS, FCER2, FCGR3A, FGF2, FHIT, FLT3, FSCN1, GATA3, GFAP, GGT1, GHRL, GPX1, HLA-A, HMGB1, HP, HSPA1A, HSPA4

Column: 1756-8722-6-62.pdf-4-HSPA8
Genes (16): HYAL2, ICAM1, ID2, IFNG, IL2, IL2RA, IL3, IRF4, ITGA4, ITGAL, ITGB2, JUNB, LDHA, LEP, LEPR, MAL

Column: 1756-8722-6-62.pdf-4-MALT1
Genes (18): KMT2A, MME, MPO, MS4A1, MSH6, MUC16, MYB, MYC, MYOD1, NAT2, NBN, NF1, NME1, NOS2, NPM1, NPY, NRAS, NTRK2

Column: 1756-8722-6-62.pdf-4-OGG1
Genes (18): PAX5, PDCD1LG2, PIK3CA, PIM1, PLK1, POU2F2, PRL, PTEN, PTH, REL, S100A6, SDC1, SELL, SERPINE1, SERPING1, SMARCB1, SOCS1, SPI1

Column: 1756-8722-6-62.pdf-4-SPN
Genes (13): SRC, SST, STAT6, TBX21, TERF1, TGFB1, TIA1, TP63, TRAF1, TSHB, VEGFA, WT1, ZBTB16
